Paper: PMC10039454
Source: Rummagene, which extracts columns of genes from supplementary tables. Genes are given as human symbols even where the study used another organism, and not in the table's order.

Column: v1.xml-TABLE_2-Gene
Genes (12): PITX1 SPTAN1 COL5A3 COL6A3 SMAD3 GDF5 LMX1B TSHZ1 COL9A3 EBF3 COL11A1 TNNI2
